Paper: PMC11634871
Source: Rummagene, which extracts columns of genes from supplementary tables. Genes are given as human symbols even where the study used another organism, and not in the table's order.

Column: DataSheet5.pdf-0-Unnamed_0
Genes (29): AGRN APP CALCR CD46 CD99 CDH1 CDH5 CHDH CRYGC EGF ESAM F11R FN1 HGF IL6 ITGB2 MIF MPZ NAMPT OCLN PECAM1 PVR SELE SELL SPP1 THBS1 TIGIT TNFSF10 VEGFA
